Source: Rummagene, which extracts columns of genes from supplementary tables. Genes are given as human symbols even where the study used another organism, and not in the table's order.

Genes (292): EHF, F3, AGPAT4, KCNJ15, GLT1D1, SPARC, AKAP4, MST1R, FGF1, JAG1, GSTM2, MACC1, IL1B, LRRC71, PPP1R1B, PODXL2, HOXB8, IL17REL, P2RY12, PROKR2, AVIL, STON2, SLC40A1, CCL2, SLCO4A1, ELN, LTB4R, CABLES1, SCNN1D, SLIT3, PARM1, SPRED3, SHBG, HPSE, ADAMTS9, CFB, RAMP3, JPH2, PTX3, FYN, NXPE4, GFPT2, CCDC85C, ADGRG3, MX2, GPD1, FGF18, PVR, IL36A, LGI3, NMB, GAS1, SH2D4A, COL8A2, IL6, IL13RA2, TUBA1C, KLRG2, XPNPEP2, SERPINF2, TEX35, IL36G, NTN1, ATRNL1, KCNC1, RND1, CR2, S100A9, ISG20, CXCL5, IL1R2, ONECUT2, RNASE6, SLC2A3, FRMPD4, PDK4, FAM167B, CTTNBP2, GABRA1, A4GALT, B3GNT3, CDCP1, NLRP12, CTLA4, IFNG, PORCN, LVRN, TCN1, CXCL10, VNN2, SOD2, BATF3, MSC, PPP2R2C, TUSC3, CYP3A4, ZC3H12A, LTA, IGSF3, CCL3, BRINP1, TNFSF13B, FERMT2, FOXS1, POU3F1, IL36B, IL1A, CXCL2, ACOD1, IDO1, CSF3, ATP2B2, IFITM1, ANK2, ECHDC2, SLC6A9, SERPINB2, DUSP8, MCEMP1, NALCN, ESAM, PTGIR, TNIP3, SLC39A8, IL23R, RIPPLY3, GDA, FOLR2, TNFSF15, SORL1, VIT, SELENBP1, HGF, IFITM3, SLC30A4, IL23A, MT2A, NNAT, LAMB3, CD101, CXCL11, ADAMTS7, FOSL1, CSF2, RETN, SLAMF1, ACP3, MRC2, CCR2, CCL8, TNFSF9, PPP1R3C, ALOX5, CXCL3, BACE2, CPA3, IFIT2, ANKS1B, CYSLTR1, MYO7A, TNFAIP6, GPRIN2, GPR84, PLXNA1, CDA, STAR, ZSCAN10, MAFF, IL12B, RNASE10, IL17A, TMIGD3, NAPSA, ANGPT4, CCL20, VEGFA, MX1, THRSP, INHBA, TMEM45B, PGLYRP4, ISG15, SNAI1, CHI3L2, PALD1, CAMK1G, HERC6, CTSL, CA12, HP, GSTM3, ADORA2A, KLF5, VNN1, SERPINE1, KIF5C, RHOU, HOXB9, PIK3IP1, CRYBA4, EDA, VCAN, THBD, OAS2, ARG2, CPAMD8, MEIS2, IL33, SLC16A6, EBI3, TMEM158, LPAR3, SAA2, WNT5A, ENPP1, SOCS3, B4GALT6, ITIH5, CLMP, GSTM4, GLIS3, SLC11A2, CCL1, FABP4, CYP3A5, CD38, GSDME, KMO, CDC42EP2, IL12A, PLD4, MEDAG, RNASE4, CXCL8, CYP27B1, S1PR1, MARCKSL1, SIGLEC1, GSTM1, G0S2, LAT, SCHIP1, BIRC3, SERPINF1, TSPAN13, CCL4, SLC9A7, LIF, FCN1, SLAMF8, PDE4B, AK7, PTGS2, TMEM47, SLC13A5, PDPN, ITGB8, BATF2, GJB2, EDN1, SGCA, AQP9, KBTBD6, MEFV, CMPK2, PIM3, NOS2, SAPCD1, RSAD2, ITGB5, CFD, ECE1, IL7R, IL17F, SDS, MAMDC2, SPTLC3, IER3, RGS17, PABPC5, EPHX1, DENND3, CPED1, BCL2A1, ADM, MEGF10, MCOLN2, RUBCNL, CLEC17A, TNF, KLHL4, NFKBIZ
Column: 12864_2021_7643_MOESM1_ESM.xlsx-5_24_hpi_DEG_input_gene_set-Gene_symbol
Caption: Using default criteria for differential expression (FDR Padj. < 0.05; |log2FC| > **1**)  Additional file 1. Differentially expressed genes across the infection time course and DEG-24 and DEG-48 input gene sets for GWAS integration

Genes (321): CCL20, HERC5, ACSL1, TNFSF10, STON2, MAD2L2, MT1A, SLC11A2, FOXO4, CDC42EP2, MEDAG, CFD, IFI27, IFI44, FOXS1, SLAMF8, LDLR, LPL, GCH1, LAIR1, SP110, ISG15, FOSL1, ATAD1, ITGB5, TIFA, CXCL2, MUC1, TSPAN13, ACSL5, KCNT1, MSC, IL23R, DCBLD1, MXD4, JAML, DESI1, BATF3, XAF1, ZNFX1, THRSP, IGFBP3, RTP4, TNFSF9, GPR84, NMB, KLHL3, ADORA2A, ZBP1, CCL3, BACE2, DENND3, MAOA, EIF2AK2, MEIS2, MTURN, C1S, IFIH1, SNX10, PCDH7, LPAR3, IL4I1, TMTC2, IL12B, CCL4, VNN2, RHOU, F11, PDE4B, IL17F, JAKMIP3, VNN1, ECE1, GPD1L, B3GNT3, UBA7, TSFM, ADAMTS7, PTGS2, KLF5, MAST1, CD274, IL7R, CXXC5, CCDC85C, CLEC4F, SOD2, ANKRD22, CPAMD8, NUPR1, NOS2, CXCL3, SLC1A2, NFKBID, FGF2, MAMDC2, ELN, PARM1, RIGI, PLXNA1, SOCS1, BCL2L15, OAS2, TIAM2, EPSTI1, BTG3, SESN1, IL36G, TNIP3, HPSE, MMP25, KIF5C, MDK, ATP13A4, MCEMP1, GAS1, ANKRD63, KCNJ15, MX1, DNAH17, GNB5, ACSL6, SELENBP1, MST1R, COQ8A, EZH2, GJB2, DHX58, TMEM158, GSTM3, TNFAIP6, GPD1, ITGB8, IL36B, RUBCNL, IL3RA, KCNC1, PIM3, FABP4, CLEC10A, IL27, ZC3H12A, ACP3, WARS1, IFIT2, CPED1, MCOLN2, STAR, HSPA6, SEMA4D, LAT, AGRN, IRF1, AQP9, CAMK1G, IFITM3, IFITM1, MAFF, CD5L, PIK3R5, PABPC5, ARHGAP35, PGLYRP2, P2RY6, TAP1, GABRA1, CABLES1, SAT2, NXPE4, SH2D4A, RTN4R, RSAD2, BMP1, PPP2R2C, MX2, TNFRSF12A, WNT5A, SGCA, BCAT1, TMIGD3, HSH2D, TNF, GLT1D1, FAM111B, IDO1, ADRB2, IRF7, BCL2L12, SERPINE1, CDCP1, SLC25A35, JAG1, NFIL3, MEF2C, IFI44L, MOV10, SIGLEC1, LRRC71, GBP4, RETN, NXPH3, PALD1, POU3F1, PLSCR4, ORAI2, EHF, IER3, SOCS3, SLC30A4, SLC44A2, HECW2, RIPPLY3, CYP2U1, CGAS, IL1A, ASRGL1, NFE2L3, S1PR1, CNTN3, MT2A, IGSF3, ABCC3, LPXN, S100A8, DUSP16, LTBP2, MEFV, ISG20, IL1B, IL6, CSF3, CGREF1, FRMPD4, PORCN, ALOX5, GSTM2, NLRP1, PML, CFB, BCL2A1, AVIL, PARD6G, SDS, ZNF503, PDK4, P2RY13, G0S2, MFNG, FCN1, PVR, PIK3IP1, AGPAT4, A4GALT, CD80, CYP27B1, SLC2A6, CD38, EBI3, TNFAIP3, SCNN1D, AGMAT, HES4, USP18, TSPYL2, ST3GAL2, CTSL, RND1, ANXA3, VMAC, CMPK2, PIK3R6, S100A12, TM4SF19, CA12, CLEC17A, XPNPEP2, VEGFA, CCDC141, RAMP2, IL17A, NLRP12, FGF18, CHST3, CD300E, SFN, SFRP4, TCN1, SLC2A1, S100A9, CYP3A5, SAA2, FAM3B, PNPT1, TBC1D9, MEGF10, BIRC3, IL36A, CD40, EDA, CCL8, ACOD1, CDA, ATP8A2, MTR, CXCL10, MARCKSL1, ARG2, CCN6, FRAT1, ANK2, BATF2, NFKBIZ, CCRL2, IL17REL, FAM167B, PTGIR, ANKS1B, ENO3, HERC6, TNFSF13B, P2RY12
Column: 12864_2021_7643_MOESM1_ESM.xlsx-6_48_hpi_DEG_input_gene_set-Gene_symbol

Genes (2007): MAPK3, TCP1, FGFR1, CD5L, CLEC12A, GHRL, ARAF, UBC, CGAS, MANBA, PLA2G4B, ABCC2, DLD, PTGES, PRKCA, HBEGF, HSPA9, PLA2G2D, PLA2G15, MDM2, CYP2D6, FCER2, PADI4, IDH1, FOSL1, KLRC1, CUL4A, CAMK2B, IRF1, LBP, TICAM2, VIL1, DTYMK, IL3, REV3L, SPRED1, GPSM3, STAT5B, LY6G5C, YOD1, SULT1A1, ASL, NOS2, NEIL1, FAAH, CCDC88B, SLC2A1, GCLC, ABCC1, TNFRSF12A, IFNA1, CLCN5, APOA1, IL12RB2, ERBB2, FEZF1, CEACAM7, SLC22A1, NR3C1, PTGIR, LOC102724197, IRF9, VWF, IL15RA, MSBP2, POU5F1, MB, IRAK2, SCN5A, AMACR, CD79A, RNF7, SLCO1B1, LDHB, PRKCD, GALC, BABAM2, C4A, RELL1, TIRAP, BID, NKRF, HSP90AA1, DDC, LZTS1, PTX3, NR1I3, DHX16, CARD9, SLC11A1, NLRC4, RAB34, TNIP1, NOD1, COL18A1, TRIM6, HSF2, MAPK13, TRIB1, PYCARD, NLRP1, TBP, RPS6KA5, VWA7, ATP4A, MUC19, TNFRSF18, TXK, UGT1A6, HFE, SIGIRR, RAB20, RORC, PRF1, BRD2, MTOR, SCUBE2, ASAH2, LPA, RAB31, RGS14, IKBKE, NLRP7, PTMA, NAV3, HMGB1, RAB5C, LAMA1, TNF, B3GALT4, RNASE1, C2CD2, SPON1, FZD5, DEFB104B, RIPOR2, COASY, HAS2, GAB2, TAPBP, ZSCAN32, ZDHHC24, ADAMTS4, KIFC1, CD33, CCR7, CTXN1, MSRA, ATF4, RCN1, KIF3B, IFNAR1, IGF1, TMEM252, NCAM1, RAPH1, SLC27A6, BBS2, BICRA, FEZF2, CRH, RAB13, GMNN, ADAM30, IL5RA, PDGFB, TBX5, PTK2B, IL20, FGF2, CLCF1, IFNA13, SELL, IL36G, ARPC2, OPRD1, GLI1, GLDC, ARHGEF12, ITGAV, ANXA11, ABCB7, HIF1A, NOL3, P2RY1, CYBB, SKP2, DEFA5, PLEKHG2, FBXO6, RIPK2, EHHADH, CES2, VIPR1, CXCL3, ACSL6, CCL15, DEFB107B, TRAP1, KARS1, ABCB8, FOSL2, PRDM1, PTPRF, FPR1, VAMP3, TFRC, FCGR3A, LNPEP, TMPRSS6, MAP2K1, CDIPT, CYP2C9, RAB11A, IFNA14, MAPK9, MAPK1, PPT2, ACVRL1, PSAP, ICOSLG, IGF2, ISG15, VPS33B, BORCS5, TAT, UBASH3B, CBS, INS, GJB2, REL, NAT2, TAB2, CCL3L1, INPP5D, PTH, GCK, TRIM23, WBP4, SOX11, SPHK2, POMC, GRB2, RAB6A, ZFP57, PRKCQ, JAK1, PPAN-P2RY11, MYO10, SLC9A3, AHSG, MBD1, POLR1E, THOC6, NQO1, IL31, DPYD, MUC1, SMOC1, FLCN, HLA-DOA, SLC39A7, CXCL1, CALCA, TMTC1, ITGAM, RIMBP3, CGB3, NCF4, CNOT6L, CCDC122, LAMP2, PPIA, IL24, ADAM18, CISH, AHCYL2, LARS2, ABCB11, ZFP90, ADAM17, RAD51, GPX2, IZUMO1, SMURF1, CDX2, MMP3, ANO9, IRF3, KLRF1, KDM4C, IFRD1, LAMP1, PINK1, IFNA4, CTSS, DEFB106A, IFT38, CAMK2A, GZMA, HSP90B1, IRF2, ZNF205, PRKN, TADA2A, MTR, ABCG4, SOCS1, SOD3, NAT1, CCL8, TUBD1, ATP6V0A2, NCR2, PNLIP, FADS1, SFTPA1, ASTN2, TG, TNFRSF1B, MDC1, CALM1, ZNF200, EHF, NR2C2, RPS6KA4, TLR6, CYP2C19, MMP7, RAB43, XCL2, CD5, HGS, FNIP1, SANBR, STAR, TFAM, SLC18A1, LILRB5, ITGB2, IL18RAP, SDC4, PLCL1, CCL21, GPR55, CLEC9A, KCNQ2, CDC37, CD4, SLAMF1, IFNA5, RIN2, RHOD, IAPP, TMEM50B, CYTH1, HRH4, JAG1, TSLP, HRH1, FAM180B, CREM, PIK3R4, HSPB1, CD53, MSTO1, ARMH2, IL22, DXO, IFNA10, PF4V1, SAPCD1, PNP, LAG3, SLC35A2, CXCR1, EFS, PLIN1, MICA, BIRC5, TNFRSF1A, ZNF229, LCE4A, ITGAX, IFNA21, CRPPA, TNFSF13, TP53, NFYA, ZNF77, HES1, UFC1, SH2D1A, SYNM, DOK3, HSD17B8, GART, DDX52, TOLLIP, FRMPD1, RBP4, ITGAE, KDM3B, CYP2E1, CSNK2B, CYP11A1, MAML2, DENND1B, MFNG, CCL23, HORMAD2, CD68, TGFBR1, HCST, SLC40A1, PUSL1, ALKBH1, SFTPD, GPR65, ERVW-1, CCK, ADM, CXCL11, MMP16, CCL13, M6PR, PEPD, TRIM27, ARPC4, ARSH, SNCA, REN, AGTRAP, TEC, EIF3C, PHEX, ACTC1, ZG16, CYP7A1, RHOA, SYK, KCNA3, NSMCE3, IL19, LPXN, CD8A, RPS6KA1, PGAM2, CCDC116, MT3, MAPK8, ADSL, CXCL2, TBCB, DEMA1, CSNK1G3, DDAH2, USP18, CLEC4E, CD1A, HSPA5, HLA-DOB, HCN4, KIR2DL1, MAP2K2, GPR160, CYP27B1, STAT5A, ANXA1, POLK, ROBO1, CEACAM3, MPP1, SNX32, HLA-DPA1, SAG, SAA1, EPC2, RAB14, HTRA1, F2RL1, AKT3, PRDX4, ECE1, SLC27A3, IFNB1, TICAM1, CD44, NRM, SHOX2, SIRT1, LTA4H, RAB39A, WFDC2, DGKQ, NOTCH1, DEFB106B, MMP1, PPP3CB, FAH, ACE, PPBP, CLEC3A, RELB, EGFL8, CXCR2, PHLDA1, MAVS, ACTA1, CCL18, SBNO2, MAP3K5, MAF, GPI, TNFAIP3, LRRK2, NDUFAF1, MRC1, GLRX5, NXPE1, IKBKG, PFKFB4, YME1L1, KRT10, AOC1, WDR4, OCA2, GRP, GC, CLEC4M, CCR6, ACTG1, IFNA2, UGT1A4, CCL2, SYNRG, CD86, LPL, ULK1, PRKG2, IFIH1, PTPRD, CDKAL1, MAD2L1, KIF3A, GLS2, PPP3R1, KHDC1, GFI1, ATP6V0D2, CFB, NUDT9, CD207, C1orf141, LIME1, NOX5, IL10RA, ZMIZ1, BRCA2, DRAM1, IL9, PKP3, OGDH, HLA-C, RHD, TRPV1, STAT1, LGMN, GSDMA, CHI3L1, SFRP1, ANKRD55, JRKL, TGFB2, HLA-DRB4, CABIN1, KCNN1, DDX39B, MMP8, RAB23, KRT7, TDO2, URB2, RAB33A, HSPD1, HLA-DQA1, SLC2A3, LGSN, GSTM1, STX3, FLYWCH2, CD40LG, TPI1, ENPP1, IFNG, ANXA5, ZPBP, CES1, SPSB1, FEN1, TRAF3IP2, SLC34A3, ABCA1, CCDC85B, ATP12A, SLC27A1, TOX, TNFRSF4, RING1, NKX2-3, RILP, SDK1, SLC2A4RG, POLG, MUC16, IDE, CUBN, AHR, TERT, TRIOBP, RRAGB, GNE, PTP4A3, FGD1, PRSS33, CALCR, ASNS, ATP6AP1, FLOT1, ATP6V1B2, GPT, CCL7, WT1, KLRD1, PITRM1, GATA2, SPP1, CEACAM5, RRM1, NRG1, IFNA17, CMPK1, CD14, MMUT, HLA-A, S100A8, KCTD5, PARL, LPO, SLAIN2, DEFA3, LACTB, TREM2, EP300, CALCOCO2, SIGLEC1, DUSP19, HGF, RAB38, CDK9, NPPB, MYB, APEX1, PSORS1C2, ELK1, DUSP1, PAFAH1B1, MAP1LC3B, TMBIM1, UNG, GPR35, SYT7, PECR, KIR2DL3, TAP1, LCK, CEBPB, NEBL, CD34, MUC22, BCHE, ENO2, SCARB1, ITGA5, CYBA, MMP10, SHMT2, TTK, ITGB3, NUPR1, ALKBH3, ACTA2, PRKD1, GRK2, CD38, ALB, SLC39A2, RAF1, SP1, WDR26, AP4S1, ADRB2, MFN2, CDH5, ACKR2, COLEC11, ARHGDIB, LY96, EDN1, RNASE3, HPR, AKR1A1, IRS2, BLVRB, KIR2DS3, RAB9A, HLA-DMB, MPO, ATF1, RIDA, MRPL45, TPO, PTHLH, TTR, MSANTD1, HSPA1A, IL12A, IFNA8, IL4I1, FTSJ1, HMBS, CCHCR1, ANGPT2, DLAT, MAP3K8, SLC7A11, TRIM22, XRCC5, CYP24A1, RPA1, SERPINF2, IL18R1, MBP, HSD17B13, PTGS2, LRRC58, APAF1, CD300C, TRIM5, IL1R1, DUOX1, RNF213, FADS2, BMP4, PRDX5, FYN, MCL1, CHN1, ASXL1, CFH, MMD2, DAXX, KRT76, SLC22A4, HP, SPANXN2, PITX1, CLDN6, CIITA, C1QA, CCR2, DYNC2H1, LILRB4, PTGER4, F8, KSR1, GNL1, MTMR3, FCN1, MSH5, CALML6, CCL1, BAAT, CXCL8, ITGB1, PROCR, CRLF1, USF1, TNFSF8, ZMPSTE24, FOXO3, UBE2NL, NOTCH4, SERPINA1, TSHR, CDH18, MIIP, MPC1, EMB, PLTP, LYZ, AFP, PCNA, DHFR, ANXA4, IGSF8, NAA35, ALKBH2, FKBPL, KEAP1, TUBE1, CHGA, RHOBTB3, ADCY7, IL1RAPL2, BAG6, ENTPD1, C6orf118, FBLN5, RPIA, MMEL1, MYBBP1A, MAT1A, MAP3K7, SLCO2A1, ADCY3, NFIL3, LHX9, CCL26, DPEP1, SPACA5, MFHAS1, CALM2, BTNL2, ATP6V0A1, LGALS8, MGLL, TNFRSF11B, MAN2B1, PARK7, NNT, CD274, S100A9, SLAMF7, CLEC7A, CSF2, PLA2G2A, PTPN6, GATD3, SP140, YARS1, TXN, INTS10, IRAK1, CD28, AZU1, CD48, NAGLU, FTH1, MAPK14, CTAGE1, NR1H4, NKX2-1, RNPS1, POSTN, BICDL2, HLA-DRA, RUBCN, MST1, IKZF3, UMODL1, NOS3, RBKS, TGFA, MPPED2, IPMK, AGTR1, XPO1, TAB3, INHA, KIF11, TUBB, TYMS, PLCG1, AMDHD2, NCF1, BATF2, CTSZ, CCL24, NSMAF, SCD, BTN3A1, NAA60, CYP1B1, DHPS, MPST, H6PD, MMP25, XDH, PLD5, MYD88, TRPT1, CALR, ZNF527, CXCL10, PSMB8, CD1D, IL23A, CD80, PTEN, LBR, TLR3, PGM5, WDR46, ULBP1, NSF, SLC10A4, CARD8, LEMD2, ITGA3, TARDBP, LONP1, RFXANK, RGS12, HDAC1, CDH13, SPN, FCRLA, DICER1, SLC27A5, ELN, CYP2C8, ACP1, SLCO1B3, HEXB, CTSG, CR2, CYP2R1, PIK3CB, OPA1, BAK1, TRIM40, EEA1, TNFRSF9, HPRT1, MYO18A, TRMT10B, G6PD, PDCD1, PDP1, PC, BLTP1, PHF1, WDR48, KCNJ11, SPSB2, PIK3CG, MSLN, NEU1, PHTF1, BCAT1, JAZF1, FLG, PROZ, ATG16L1, GLO1, DUT, BRF1, LSP1, OXA1L, SPRY4, PI3, CYP2A6, SLC27A2, DBT, CDKN3, TST, AVP, IGFBP1, RB1, PDLIM4, CAMKK2, LOC102723407, FUT3, HBB, ADAM9, AADAC, MR1, IL33R, CCL5, CCL3, MOCS3, SEMA3C, LGALS2, AMY2A, TXNL4B, VWA8, SPRED2, NFE2L2, SHH, S100B, PHKA2, CTDSP1, CD226, VDAC1, TENT5A, MASP2, APOM, SLAMF6, PTGDR2, DEFA4, ACTN3, PRTN3, CGB5, GP2, SALL4, PLAU, JAK3, IL36R, SYNGAP1, MFRP, IP6K2, IL13, ZNF438, CAMK2D, HACL2, ZNF597, GTF2H4, SYP, TNC, HDAC7, IL32, IL10, TIGD7, STAT6, GPR18, IL27, CRYAA, CXCR4, GSTT1, IL1B, SLC34A1, ZNF300, NPPA, ZMYM5, NOD2, CYP19A1, KRIT1, PPP3CA, GMDS, FDX1, RAG2, THRA, C3, SLC17A5, CCL20, LEP, DEFB105B, BST2, ZFP36L1, LOXL2, TSPAN14, RBP3, PRKCE, IFNA6, HLA-G, SLC2A13, BCL10, BCL3, PLA2R1, HAMP, FBN1, TRG, GLUL, SP110, IL17A, TRD, TFEB, CD36, ACOD1, COX4I1, SERPINA7, CASP4, IGH, CD83, MSRB1, HTRA2, PPP3CC, DEFB103B, ZGPAT, HCK, APOB, ENO1, GSR, SALL1, CEBPG, KIF21B, CSF1R, DFFA, LILRB1, RAB10, CDKN2A, ABCB1, ADPGK, CASP9, HTT, KANTR, TCHH, ZNF451, VKORC1, INAVA, HLA-DQB1, IL17D, CDK20, KLF2, PLAUR, BRCA1, FAS, TNFSF15, PDCD1LG2, REXO2, DIABLO, SLC39A11, CALM3, LALBA, CD74, PCDH15, NFYB, ZBTB21, MDH2, DEFB4A, ARG1, RAB9B, F11R, MPPED1, POLR1H, CUL5, FOXP3, AGER, CD69, VCAN, PDF, ACACA, RAC1, ZXDC, NR4A1, IL10RB, FCGR2A, TGFBR2, CCR5, FABP4, CALY, MC2R, TKT, BTN3A2, SLC27A4, IGFBP2, ASAP1, EGF, IDO1, LGALS3, CALML5, ARHGAP45, FDXR, GPX4, TRIM39, SULT1A2, IRF5, RAB32, CEP250, IL11, RNF187, DEPTOR, CYP17A1, SMAD7, AKT1, HPSE, TAB1, KIR2DS1, FAP, BMAL1, GLYATL1, HCFC1R1, DCSTAMP, NFKB1, HAS1, MSRB2, IL37, RHNO1, BACH2, CYP1A2, SERPINC1, PIK3CA, SYT12, ZNF134, DEFB107A, GPR156, KIF7, RAB22A, ABL1, P2RX7, PDPK1, CALML4, ITPR3, ACE2, ABCF1, MARS2, IL6, LSM2, CABLES1, CREB1, CHN2, KLRG1, GNLY, GLS, CNKSR1, SELE, CORO1A, NOS1, EGFR, FCGR2C, CYP1A1, CCL27, COL13A1, POU3F3, UGT2B7, SLC25A46, CISD1, CDKN1C, HLCS, CD6, MSI1, CARMIL2, PLIN2, IL1A, FABP1, B2M, EXOSC10, LIN9, HLA-E, CCL19, IL2RA, ANGPT1, HLA-DMA, GPX1, GGT1, FH, THUMPD2, ORMDL3, FN1, F2R, RSPO3, IFNA7, LY6G5B, ICAM4, STING1, STK16, NR3C2, IFNA16, RNASE7, EEF1A1, TPMT, TFAP2A, BMP2, CD40, TCIRG1, ECI2, APOE, ICOS, IFNAR2, CRTC3, HLA-DPB1, STXBP5, RIMS2, CASP3, TREML1, FGL2, CD1E, MAGEA1, MAPK12, PACRG, CSF3, IL27RA, HSPA6, ATF6B, UCN, DNMT3B, ATN1, SOD1, PTBP2, RNASET2, RIT1, CALB2, METAP1, CD63, EREG, TRADD, NLRP3, CD19, PECAM1, LAMA2, IKZF1, HMOX1, CHIT1, CAT, PPIG, CYP2B6, VCAM1, MICB, MMP14, PLOD1, CSGALNACT1, LIF, CTSK, DCUN1D5, DOCK2, DCK, TSC22D3, NFKBIA, FNIP2, ARSB, NLRP2, TLR9, GFER, CFLAR, CTSB, LGALS9, RHCE, TNFSF18, IGF2R, TRIM17, MKI67, PCLO, SIGLEC5, CPEB4, PPM1F, XIAP, IL15, IL4R, RAB11B, CASP10, MST1R, CANT1, LCN1, FCER1G, ICAM3, TNFSF13B, TLR5, CRIPTO3, ADAMTS1, APOBEC3G, PRG2, INTS11, PLCG2, MALT1, BCL2, VDR, SCT, IL1R2, MAP3K14, TLR1, TF, CD163, SOD2, ITGA4, IFNGR2, ZNF540, ALDH2, BATF3, F13A1, OTC, KLK3, IL12RB1, NDFIP1, SH3BP1, ABO, OBSCN, SERPINE1, HNF4A, CLEC4D, DCAF10, IFITM3, LILRA2, FTO, BANK1, MEFV, RIPK1, ICAM1, S100A4, GJB6, POLB, C4B, NEDD9, GZMB, HDAC6, IL7, IL1RN, SPOCK1, RRAGD, SNX20, NEK7, DEFA1, NR1I2, EPX, CTLA4, LTBR, SERPINA5, PTPN3, KIAA2013, MT-CO3, IRGC, PSMB9, SKAP2, ZNF831, B3GAT1, ZNF263, CEL, RAB8A, ITLN1, BLZF1, CYP51A1, CNPY3, ZNF75A, PIK3R1, CXCR5, NPL, NGF, SDHD, STAT3, BAD, PPM1A, CYP3A4, STX6, GLRX3, PLEK, CYP46A1, MLH3, NFATC2, HRH2, SERPINB1, FBXO44, IL12B, RAD50, UCN2, GSK3B, CARD11, UBQLN4, NAA15, GUCY1A1, TLR8, RAB8B, HK2, RPSA, DRAM2, C4BPB, MS4A1, IRAK4, ADAR, ATP6V0B, FGF23, TAP2, GATA6, USP4, NELFCD, CDC42, DHRS2, DROSHA, CD180, LIG1, HDAC11, PGM1, FBXO2, CCL22, UBASH3A, PTH1R, MAPK11, DPP4, FCGR1A, CYP2F1, LIPE, RPS27A, PRDX6, SST, GPR183, OGG1, PLA2G4A, RASSF5, MET, PSORS1C1, CARD16, PHGDH, CPM, SARM1, AVPR2, CCR4, CFTR, OGA, FCGR3B, BPI, YDJC, IL2, CYP7B1, RFXAP, MAPK8IP1, ERAP1, TMED7, ANXA3, DISP3, ATP6V0D1, AGK, SHC1, SF1, NCR1, ITPKA, OASL, CXCL12, SFPQ, MPC2, CXCL6, PLA2G6, IL6ST, CD27, CRAT, RABEP2, MMP12, UGT1A1, PUS10, PPP5C, CDK2, F2, E2F7, OSM, LCN2, ERAP2, ABL2, NCF2, HSD17B12, ACO1, RAB5A, ITGAL, TLR4, PRDM15, CDK4, RGL2, ZPBP2, PSIP1, SMAD3, TAX1BP1, MNAT1, FLRT1, NPC2, HLA-DRB3, ALOX5, CD1B, DLST, PDE4A, RBBP8, GSTP1, LITAF, CD247, PDXP, CMC4, BTLA, KNG1, NFYC, DCN, GPN1, TNNI2, XCL1, NFKBIL1, GUSB, SLBP, BTN3A3, PIGR, CX3CL1, RPS3, HLA-F, SDC1, KIR3DS1, ESD, AGTR2, BMP6, CRP, CASP1, HSPE1, BMPER, CD52, MPIG6B, UBE3A, TTF2, CXCL5, GATA3, GOLM1, CCR1, DMRTA1, TRIM16, IL31RA, AGMO, RXRB, DAG1, NTRK1, IMPA1, PIK3C2A, MLLT1, SEC61A1, GUK1, CCL17, NT5C1B, KLRK1, PTPN2, CLCN6, DAP, DUSP16, CP, MMP9, AKT2, PLCH2, RECK, FIBP, IRF8, MIF, ACADM, TLR7, STAT2, TNPO3, STX4, LTA, ZAP70, THADA, MAPK10, TBX21, SLC11A2, RETN, NF1, HMGCR, GSDMD, SPHK1, HLA-DRB5, PPARA, NELL2, ERCC3, NR2E3, ADH5, NT5E, MRAP, MUC5B, ARHGAP30, WNT5A, POR, PPP3R2, DEFB105A, ATP6V0C, CEACAM6, OPRM1, CSF1, RHOBTB2, ABCA3, BCL2A1, PIK3C3, TEK, IL6R, NR1H2, PON1, BRSK2, QPRT, NR4A2, IRAK3, PRL, MAPKAPK3, C5AR1, IL5, SERPINA3, POMGNT2, ZCCHC7, NR1D1, FMO2, ZNF311, IL2RG, ZNF213, SLPI, DEFB104A, HAVCR2, TLR2, NUTF2, EPHA3, LRPAP1, CLPP, RELA, RAC2, PAX5, AIRE, DEFB1, CYLD, STAT4, THBS4, BSN, AIF1, HSPA8, RPS12, GSDMB, CTSW, CTSL, TRAF6, CD59, IL4, APOH, CALML3, SERPINB9, MYOM2, PRKCB, PAK4, CD3G, LTB, TREM1, ADIPOQ, PLG, EFEMP1, RMI2, ISG20, TNFRSF14, PXDNL, PSG2, PHACTR2, FUT2, TXNRD1, FOS, ALDH5A1, LRP2, TNFSF10, ZFPM2, TALDO1, VEGFA, NR5A2, BPIFA1, FCN3, CXCL9, IRGM, SLC4A1, SPI1, BAX, DHX9, PLK3, FADD, TIMP3, TGIF1, S100A12, CNTF, SPSB4, CR1, AGFG1, TIMP2, ALPP, PLA2G7, JUN, HLA-DQB2, PCK2, TRIM25, LDHC, MMD, PRRC2A, TMEFF2, NHERF1, DNAH8, ELANE, SUMF1, PTS, POLR2L, NR1H3, IL23R, WAS, RFTN2, TNFSF4, EGR1, SLC22A5, TYK2, MARCO, PF4, DOCK8, ADA2, ADK, RPS6KA2, CCL4, MC4R, RAG1, TRB, SRF, IQGAP1, TSC1, NR0B1, HAPLN1, SYT1, C6orf47, SERPINB2, GLTP, SFMBT1, CYCS, PPARG, GAD1, ZBTB17, FASN, EIF3D, RALBP1, YY1, DUSP14, RAB7A, ALK, CSN2, SFTPC, NAIP, SPTAN1, TGFB1, PRKCZ, ADA, IL21, EBI3, HSPA4, CNTN4, RPS6KB1, IL2RB, BAMBI, NPC1, CD244, MTTP, PLAT, NAGS, TGFB3, PMP22, FOXO1, SRRM2, INPP5E, SDC2, IL18, CHP1, DES, TERF2IP, LRFN4, IL16, UBE2D1, CYP26A1, MBL2, ALDH9A1, NELFE, RAB7B, RFX5, CCN6, CBR4, CSN1S1, CDC25C, GBP5, MTRR, CLEC6A, TMT1B, CUL9, GAST, MECR, GFAP, UBE2L3, SETD6, F3, IL7R, RAB5B, MX1, IP6K1, ADCY10, TM9SF4, LSM4, SLC30A8, SLC39A8, MMP2, VIM, KLRB1, SQSTM1, ATF2, ATP6V1H, CCND1, TMPO, NFAT5, NXPE4, ACP3, NMNAT1, CNPY4, DBP, SFTPB, DSCAM, FGFR3, PTPRC, SMUG1, TIMP1, ENTR1, PDE3B, FBXO10, ALPL, C1orf53, IFNGR1, FCGR2B, CTSD, UBAC2, SAA4, KITLG, SOCS3, BGLAP, COPA, BECN1, RCVRN, HLA-DQA2, LACC1, FASLG, CYRIB, TXNRD2, TRIM21, VPS52, TLR10, ZBTB5, GNA12, RLBP1, CTNNB1, HLA-B, SRC, CREBBP, KRT19, CAMK2G, WASL, BAP1, ANXA6, GSK3A, AHCY, CXCR3, MC3R, MOG, IL17F, CD209, CCL11, IL26, CS, NAV2, MUC5AC, APOBEC3F, TNFRSF8, CLIC1, KPLCE, TRIM49, HAS3, PNKD, PMPCA, MTHFR, EXOSC3, CBLB, EPO, MRC2, ABCD1, TNP1, GPANK1, TTYH3, DMP1, NME4, JAK2, DUOX2, HTR3A, LY86, CXCL13, TRAF2, SFTPA2, TNFRSF6B, BCL6, PNLIPRP2, NLRP12, DCLRE1B, PARD3B, TSC2, CAMP, SLC8A3, AMELX, SKIC2, HAUS6, HRAS, CCDC6, ITIH4, ATG3, LIG4, NADK, CREB5, AGBL4, MAPKAPK2, FCN2, CCR3, CASP8, AKR1D1, NUSAP1, CYP21A2, HLA-DRB1, NINJ1, EIF2AK2, TSPAN33, PTPN22, PDE6B, LYN, DEFB108B, LTF, TAGAP, PDE1A, SIGLEC14, SLC26A6, ATG9B, CD1C, RASGRP1, ATP6V0A4, THBD
Column: 12864_2021_7643_MOESM4_ESM.xlsx-1_GeneCards_query_results-Gene_Symbol
Caption: Cytoscape and consisted of 7001 nodes (individual genes) and 19,713 edges (gene interactions) (Fig. **4**)  Additional file 4. Outputs from differential network analyses using GeneCards®, InnateDB with Cytoscape/jActiveModules and DEN-24 and DEN-48 input gene sets for GWAS integration

Genes (377): AGO1, FCN1, HSD17B7, ITGB5, IL18, ALB, STAM2, IL1A, UBE2E1, PARD6G, CCT8, PDE4B, PRKN, EVI2A, CD14, ZNF219, DENR, IL33, PSMD3, CBL, CASP8, DAXX, DDB1, ITGAL, CXCL5, TRAF3, JAK2, CALCOCO1, CCDC85C, NEU1, EBI3, FIBP, PTBP1, FCGR3A, EIF4A1, RAB5A, PSMA2, NOL3, PGAM1, CASP4, REL, HCLS1, DUSP16, STIP1, ELAVL1, CDKN1A, VASP, CFLAR, CTNNB1, NFKBIE, CD47, ARID5B, VEGFA, SH3PXD2B, FNTA, LRRFIP2, UFM1, CYCS, PPP1CA, ATG9A, TNFSF9, PIK3R3, ARPC2, DUSP8, PSMA1, IL32, IL1B, APPL1, FICD, RRAS, CD40, TBC1D4, PTGIR, IL10RA, ENO1, PLG, ELOVL1, TUBA1B, WWP1, GPD2, FBN1, HCK, OPTN, MME, SLC11A2, C1QB, UBE2N, SLC44A1, IL6ST, WASL, HERC5, NFKBIB, MAMDC2, PTK2, FYN, PDE8A, IFNAR2, HK2, HDAC4, BCL3, MORF4L2, AKT1, FASN, ATF4, CCL4, NDUFV2, HTR7, IL1R2, POLB, IL4R, CEP250, MMP14, PTPN12, ADRB2, PSEN1, TLR9, MCL1, CCL20, GRK5, CD9, SAMSN1, CFD, ISG15, RABGGTB, MKNK2, PPP2R2C, SP110, IL12RB2, USP15, CRKL, TGFB1, ELN, CDC5L, IL12A, TNF, TNFAIP3, PRDM1, PRDX1, ADORA2A, COPS5, ICAM1, CCL8, NOP9, NOD2, MYD88, PEA15, DDA1, TYK2, NFKBIA, IL17A, RNF19A, RAF1, DYRK1B, AICDA, RALBP1, TINF2, TNIP3, TOP2B, CD38, ADK, TIRAP, CD40LG, CD80, HSPA8, NFKB1, ORC4, ARAF, PLXNA1, EIF4E, S100A8, IL23R, HIF1A, TBK1, IL12B, NR1D2, IRF7, FASLG, CEBPB, DEFA1, PRNP, LYN, SOCS1, NFKB2, ARL6IP5, GSTM1, PSME1, MAP3K5, PGK1, HLA-DRB1, WAS, GGH, PGAM5, BIRC3, CD274, TFRC, TNFRSF9, CXCL2, TUBA1C, TAB2, A2M, ATP1B1, RAB7A, SOD1, SNAP29, PSME2, PHC2, WDR77, RPA1, EIF4B, DUSP7, STK3, SDC4, LGALS9, EGFR, MAPK8, TNIP2, SOCS3, CEBPA, LDHA, UBE2J2, IFIT2, GDA, CCDC88C, BIRC2, TJP3, DTYMK, UBC, PSMA6, GCH1, VCAN, ATG12, RORC, HBB, IL1R1, MAPK1, SOD2, CTLA4, F3, TLR2, CCL5, PTPN1, GDI1, IRF1, UBA7, MMP1, ISG20, CORO1C, IRF3, ATF3, SNAI1, ADA, RHOQ, XRCC5, VDAC3, HSPA6, KLF5, SPOP, CXCR4, IL6, JUNB, PSMA4, IL12RB1, MAPK14, AHCYL1, AGO2, IRAK3, STAT1, TNIP1, SLC2A1, MARCKSL1, TSG101, STUB1, BYSL, UNG, CABLES1, CXCR2, CCR5, TANK, FGF1, NQO2, HSPA4, DNAJA1, CD1D, CFB, METTL1, TRAF1, IFNGR1, EIF2AK2, APP, BATF2, IER3, CHUK, TRAF2, SH3BP5, RELB, AHSA1, DLAT, PIK3R1, CSTB, PALD1, EIF3I, MKNK1, CDCP1, RNF41, LTA, MST1R, STAR, TF, MEFV, EIF6, CXCL3, SLC12A2, BATF3, HSPB1, MAPK6, LYZ, PTK2B, HSP90AA1, SLC17A5, FOSL1, DLD, WNK1, CISH, CHMP5, HSPD1, CALR, HADHA, PSMA5, KPNA3, MAP3K8, JAK1, SERPINE1, ITGA6, MACC1, PDK2, CCL3, KLF11, VDAC1, HAVCR2, CASP1, TP53, FKBP5, IL7R, PTGS2, NFKBIZ, CTSH, EIF4G2, MAPK3, ATP2B1, RIPK2, NOS2, NEDD4, FBXW11, CALM1, CD79A, PTX3, FLNB, ALOX5, PPM1D, MMP9, SGK1, ALDOA, MOV10, NLRP3, ZC3H12A, TRAF6, USP18, NFATC3, PSMC4, TUBB6, FOXO4, UIMC1, CD44, MX1, TARS1, BAIAP2, HSPA1A
Column: 12864_2021_7643_MOESM4_ESM.xlsx-3_jActiveModules_24_hpi-Gene_symbol

Genes (548): APP, PSMA7, RAB8B, GDA, WDR6, ACSL1, PLXNA1, MAPKAPK2, GPD2, SLC2A1, AKT1, NFKBIL1, TNFRSF1B, UBA7, ATXN3, CASP8, GTF2I, NFKBIZ, SLC11A2, CCL3, SOD1, ZC3H12A, VCAM1, KCMF1, MAPK8, LBR, PCNA, ARHGDIA, PRKCA, CDC5L, IFI16, IPO9, BNIP3, TANK, GJB2, GAPDH, SGK1, IGFBP3, IL6, HSPA6, PSMD1, UBE2L3, VDAC1, MCL1, CRKL, IL1R2, ZFP41, LRRFIP2, VIM, PSMC4, CD38, GTF2B, BCL2, PTPN1, TRIM24, PTGS2, CD79A, BAIAP2, VEGFA, NOS2, HERC5, DUSP7, PARP14, HSPA4, SOCS3, SMC3, ETF1, NMI, USP15, DNAJB4, CALCOCO2, ATF4, PICALM, TEC, SRSF3, SNX27, PSEN1, IL1R1, SERTAD1, NLRP3, CBL, IRF3, RNF19A, ACTR1A, TOX4, CCL4, CASP1, POLR2C, ARF4, LGALS9, VPS33A, IFNAR2, HMGA1, DEFA1, GGH, TIRAP, MEFV, CD274, TAB1, GLUL, NFKB1, CTLA4, LAMTOR3, RIPK3, DUSP16, AGPS, PSMC5, PDCD4, BATF3, CYCS, WARS1, DCK, SLC25A5, BID, PML, RRAS, PSMD4, WBP2, FAF2, PPA1, NLRP12, EZH2, RPS12, TRAF2, PHF7, RXRA, PTBP3, PDHB, NOLC1, MAMDC2, RIGI, STAM, POLR2D, NUP98, LGALS3BP, PSMD8, PTK2B, NDUFV2, IRF7, HFE, STAM2, PARP10, TUBA1A, CORO1C, TLR2, IRF1, PHC2, JAK1, MYO18A, MTOR, PSMD11, VCAN, YIPF1, CASP10, CRK, UBE2J1, GSTP1, IMPA1, RPS27A, CPSF1, NOD2, NQO1, ADRB2, TRIM5, TFR2, MMP9, CEP250, TRIM8, CCT6A, UNG, MX1, DYNC1LI1, UBE2L6, PSMC6, PIK3R5, ARCN1, CALCOCO1, NSFL1C, CCT5, TERF2IP, ALDOA, ADORA2A, WWP1, PGK1, RPA1, GPAM, DDX21, IFIT2, MBP, CALM1, LDHA, SNAP29, SLC25A6, FOSL1, MST1R, NPLOC4, STIP1, HIF1A, SDC4, BLM, CCT8, HSPA8, EIF3I, TYK2, SLC17A5, FBN1, CTSH, THRB, PTGES3, UBQLN1, DIP2A, PSMA5, OPTN, TNF, CCDC85C, CFD, SPNS1, RIPK2, CFLAR, PSMD12, TRIM27, MAPK1, SKAP2, TP53RK, ISG15, SIN3A, ELN, MORF4L2, TFRC, MARCKSL1, NLRP1, TLR9, PALD1, CIITA, STAT4, CD86, CTNNB1, MLKL, TICAM2, PSMC3, TFG, MAP2K4, EIF2AK2, USP25, ZNF395, IL17A, SAMM50, HSP90AA1, JUNB, METTL1, AHSA1, IL15, MAP3K5, IL12RB1, HMGB1, IL1B, TMEM33, CCL5, ACP3, TLR1, MEF2C, RIN2, LIN7C, ADA, MEX3C, CFB, ADRM1, TLR4, IRAK2, HSPE1, S100A8, TPM3, PRKN, PTPN12, CAPN1, DAPK3, IL7R, PIK3R3, RIPK1, FOXO4, ITGAL, ALB, UBC, BCL3, USP18, HADHA, RBCK1, CASP4, TIMP1, NLRX1, UBE2J2, WASL, IL6ST, GRINA, PSMD3, ADAM17, STK3, DUSP1, UFM1, MSH2, CDKN1A, PARD6G, PNKD, SFXN3, TRAF1, NCOA1, CHMP5, BATF2, SMARCB1, PSMA2, LAT, DAZAP1, SOCS1, CYP51A1, SOD2, MAP2K7, APPL1, CLIC1, DENR, URB2, TNFAIP8, RAB7A, NEU1, LMNA, HK2, TARS1, FKBP5, PANX1, AICDA, PECAM1, PSME1, TF, MMP14, ELAVL1, PIN1, PSMA1, CD40, STAT1, MAPK3, PRKD3, SERPINE1, ARAF, CCL8, PSMD14, NEDD9, JMJD6, IFI35, PSME2, JAK2, TRIM14, FIS1, CASP3, BFAR, MYD88, CALR, RAPGEF6, BAG1, FAS, FCGR3A, CTSD, CANX, CXCL2, PEA15, PSMA6, CCR5, CCT4, STAR, NFE2L1, ALOX5, ADK, VDAC3, RNF41, LTA, PSMC1, MKNK2, IL4R, TSG101, MSH6, ATP2B1, HAVCR2, CCL16, UBA1, PSMB7, TRIM21, TNIP3, LYZ, SNAI1, DDA1, VDR, ATP2A3, IPO5, NFKBIA, TNFSF10, DDB1, IL1A, BSG, RPS6KA4, FIBP, ST13, TNFSF9, CEBPB, NFKB2, TCF7L2, TUBA1B, SMAD3, ARID5B, OAS2, FUS, ORC4, RNF114, DNMT1, RAD23A, PSMD7, XRCC6, HBB, NDRG1, TNFAIP3, RABGGTB, PIK3R1, TAB2, SNW1, ENO1, TCP11L1, XRN2, GRK5, DTX3L, PRDX1, MAFG, NPHP1, BAG3, SFN, USP4, DNAJA1, CXCR4, ICAM1, IL12B, IL23R, SRP19, PDE4B, LZIC, CARS1, PSMA3, CABLES1, MAPKAPK3, MMP1, ASL, POLB, PTBP1, CXCL5, HIPK3, SEC61A1, NEDD4, BRD8, CDC40, DNAJB1, BCAR1, TAF7, LYN, STX11, DAXX, CNOT7, NFKBIB, CSTB, DYRK1B, RPS4X, MAPK14, CD80, FABP4, IER3, EIF6, PGAM5, DDX19B, FUT4, FADD, CCL20, DDX3X, PSMA4, ANXA3, ACTN1, TNIP2, HMOX1, CD14, PSMD2, TNPO2, EIF4B, PSMB2, DLD, TAX1BP1, MAP3K8, DHX8, HLA-DQA1, OFD1, CDKN1B, HLA-C, DLAT, PSMB3, CLASP1, SP110, CD44, TOP2B, ATG12, BNIP1, TNIP1, PELI1, NQO2, HSPB1, MAZ, RELB, FYN, IFNGR1, GTPBP8, MKNK1, DNAJC7, CXCL10, TMA16, RICTOR, UMOD, XPO1, AGPAT5, BIRC3, CUL7, SEC24B, HADHB, STAT5B, EIF2S2, METTL18, LPXN, CCL2, PTK2, TRAF6, IKBKG, PPP2CA, YARS1, AGO1, KRT8, CDCP1, PDK2, NUDT21, FASN, BCL2L12, PIK3CG, GCH1, CDKN2AIP, TAP2, CASP7, KLF11, MUC1, CBX5
Column: 12864_2021_7643_MOESM4_ESM.xlsx-4_jActiveModules_48_hpi-Gene_symbol

Paper: PMC8117616 (part 1 of 3)
